Source: Rummagene, which extracts columns of genes from supplementary tables. Genes are given as human symbols even where the study used another organism, and not in the table's order.

Genes (5): CD200R1, CD274, PTPRC, CD33, MRC1
Column: biomolecules-15-00078.nxml-Table_2-Tube_1

Genes (7): CD4, CCR6, CXCR5, CCR5, CD27, IL7R, CD8A
Column: biomolecules-15-00078.nxml-Table_2-Unnamed_4

Paper: PMC11763923
